Paper: PMC9668748 (part 2 of 2)
Source: Rummagene, which extracts columns of genes from supplementary tables. Genes are given as human symbols even where the study used another organism, and not in the table's order.

Column: 41586_2022_5377_MOESM10_ESM.xlsx-PseudobulkExpression-MG_genes
Genes (2420): PTPRA, GRAMD1B, ZHX2, EDA, PHC3, ADAM17, ROCK1, DYNC1I2, LRFN5, SMG7, CCAR1, OSTF1, PTGES3, ZEB1, PTPRG, OSBPL6, RHBDF2, KMT5B, P2RY12, ANK2, ZNF124, ELOVL5, GNG7, LCP1, RAB39A, CRK, CACNA1D, ETV5, RHOA, ANKS1A, RAP1GDS1, MTREX, CNTN1, ITM2B, ANO10, JAK1, RAB31, AHCTF1, USP25, SNX13, TLN2, DIS3L2, MAP2K5, NAA15, PID1, NELL1, TRIM2, TGOLN2, TMTC2, OPCML, STARD13, HS3ST4, RBMS1, XPO1, MSRA, HNRNPR, BMPR1A, SCAF4, MCF2L, ALOX5, HIVEP3, ACACA, CA10, TBL1XR1, HSPA1B, RABGEF1, DCAF10, CDK8, ANKRD36C, CTNNA3, FXR1, SH3RF3, NPEPPS, ATE1, PCNX2, LRP1, CAPZB, JDP2, RAB1A, SLC8A1, USP24, CERS4, TTC14, PTAR1, ATP6V0C, CDK14, SLC23A2, PPP1R12A, ZNF277, E2F3, ACYP2, TET2, NFE2L2, FLRT2, APPBP2, ATG10, IMMP2L, CCDC7, CTTNBP2NL, UPF2, PIK3CB, SMC5, SEPTIN7, IL6R, CYLD, STX16, DYRK1A, CARMIL1, RBFOX2, AEBP2, SBF2, PCCA, TUT7, CTSB, AKT3, TM9SF3, GDI2, MSN, SLC25A13, RNF150, DTNBP1, PTPN4, RPS6KC1, GPBP1L1, CPED1, ATG5, MGAT4C, RSRP1, GRIN2A, CDK19, RBM33, CHD1, DRAM2, GALNTL6, TMC8, ATP2C1, PTMA, ANAPC16, PRKCE, MCTP1, CHFR, CEP170, MAP4K4, TSLIG1, RAP1A, TTBK2, PSMA1, RUNX1, SRGN, EFNA5, EPB41L3, TIAM2, RC3H1, EPN2, RASSF2, TAF1D, PTP4A2, PWWP3A, USP9Y, DIP2C, ITGA9, ECPAS, NELL2, MT-CO2, SKI, LARGE1, CIRBP, SCN2A, EIF4G3, TFEC, SUPT3H, GRIK2, BTRC, DMD, EXOC6B, XKR6, RNASET2, RRBP1, NRXN1, TMCC1, MAGI1, FNBP1, KHDRBS3, NDFIP1, DICER1, PLCL2, ANP32A, EIF4E, UBE2G2, PANK2, UBE2E1, CREBL2, PLEK, SUZ12, RTTN, TANC2, IDS, OGFRL1, NSMAF, PRKD3, ATP2A2, ADAMTSL2, QSER1, ASTN1, NCOA2, RIC1, IL10RA, ARHGAP35, ARPC2, KMT2E, PIK3CD, IGSF21, OSBPL8, LINGO2, CANX, MBP, CCSER2, PLSCR1, CFLAR, CEP192, AFF1, VTI1A, LPAR6, SCFD1, RANBP9, VPS13D, MLXIPL, VSIR, ITGAX, ATRN, RCSD1, TMEM178B, SLC24A2, EPC1, SEC62, SPIRE1, CTBP2, ZNF292, RNF115, PLCB1, USP47, ARL17B, TNFRSF1B, ANKRD36, DENND5A, SLC35F3, NXN, GBF1, LY96, SEPTIN6, RBM25, HERC3, FRS2, LAPTM5, MAP4K3, SPTLC2, GSAP, GDAP1, RBPJ, ANO6, DENND4C, SNX6, UBE2E2, PRDM2, CX3CR1, LPAR1, WDR11, ARID1B, ASB3, MAP1B, SFMBT2, KIAA0319L, SLC7A6, SECISBP2L, MBD2, TRIM44, DNAAF9, RPL13, HNRNPL, ATP11C, MOB1A, WIPF1, CAST, GABRB1, TASOR, SHOC2, REL, ANKFY1, ATP6V1C1, KLHL18, DGLUCY, LUC7L2, ARID2, CCM2, FAM13B, RPS6KA1, RB1CC1, GALNT1, RALGAPB, XKR4, SLC11A2, ST8SIA4, P3H2, ST3GAL3, VPS13A, AGPAT3, MAML2, MICOS10, MYT1L, AGO4, NOTCH2, RPL37A, NF1, CTNNB1, CNTN4, PTPN14, ADGRL3, SIL1, XRCC5, RAP1B, ATP6V1H, C12orf75, CABLES1, ZNF385B, S100Z, RASA2, ARHGAP26, MRC1, RAPGEF5, NALF1, YPEL2, WDFY3, SHISA9, BTAF1, UBL3, INSR, KMT2A, PMS1, MAP3K2, KIF16B, HNRNPM, RPL10, ARL5A, RPS6KA2, SCIN, SRRM2, GMDS, FAF1, CLASRP, KCNQ3, PIK3CA, KTN1, BRWD1, CNTRL, CLOCK, STXBP5L, TBC1D12, OSBPL3, CSMD1, AOPEP, RNPC3, GOLPH3, EMSY, PPP3CA, GNA12, PHC2, MTDH, CDC14B, NPC1, MAGI3, ANKRD44, MICU2, TMEM260, GLCCI1, AMPD3, KHDRBS2, GNAI3, GLIS3, SAMD12, ANKRD30BL, ARRB1, UBR5, HDLBP, USP32, SPEN, ZNF148, BTBD10, UVRAG, LY86, HECW2, SRSF4, KIF1B, ATG4C, FUT8, DOCK3, MAPK14, MED13, MBD5, FNIP2, SIRPA, NCK1, TMEM165, LRRK2, UTY, IL17RA, ZNF532, SHTN1, ATR, UST, TMEM117, MRTFA, STX18, RYR2, EXT1, FNIP1, BMP2K, RYBP, BRD4, SNX27, WASHC1, PRAM1, NFAT5, CD74, KCNK13, HDAC9, ANXA4, PTPRE, UTRN, EPS8, PCED1B, DDX5, FARS2, FGF12, THRAP3, TNPO3, ACTB, SLF2, EXOC2, PREPL, KDM4B, SYNRG, SLA, APAF1, SLC22A23, CLK1, UBN2, CTNND1, GNAI2, AUTS2, STAB1, RNF13, MT-ND4L, ARHGAP22, FBXW4, TFCP2, PPP2R5C, RBFOX1, GAB1, SFMBT1, UBR3, TSPAN14, CAMK2D, CHN1, ATF7, KLHL5, NEBL, INPP4A, STXBP3, OXR1, GALNT11, KIF2A, MSR1, FCGR2A, XRN1, ADD1, PNN, SPATA13, PIK3C3, RFX7, NIPBL, HEATR5A, SLC38A2, FOCAD, GAPVD1, SLC38A10, CHST11, TIGAR, PDSS2, EVL, EPB41, ROBO1, MTA3, BASP1, ICE1, MTUS2, PUM3, PRKCA, CACNA1A, HIBCH, SETD5, PHACTR4, RSF1, ULK4, SLTM, CUL3, DENND6A, TMEM51, TUBA1B, STK38L, BTBD7, SCMH1, SUMF1, MFSD1, CERS6, SAFB, NIBAN1, DCAF5, HSPH1, CRADD, SRGAP2B, UBR4, STK4, AGFG1, OLA1, FAM120A, R3HDM1, PHKB, ZNF280D, RNF217, ADGRB3, CYRIB, CLASP1, KAT2B, GTF2F2, LUC7L3, KAT6B, IARS1, ARFGEF1, LPIN2, SUCLG2, HERC1, LYN, MT-CYB, YAF2, KDM7A, SYNDIG1, SIK3, MANBA, FNBP1L, DTNA, ELL2, PHACTR2, ST6GAL1, USO1, ADAM10, XAF1, DYM, PAPOLA, CNOT6L, IKZF1, P2RX4, AFTPH, FIG4, LENG8, UBE2K, LUC7L, TNRC6C, PIGN, NUCKS1, CACNA1C, NCOA7, MPHOSPH8, NGLY1, GPC5, MTSS1, UBE2G1, GABBR2, DNAJB6, AP2B1, DNAJC3, RREB1, SSH1, ZNF516, ARHGEF7, SLCO2B1, STAT5B, RAB6A, ACSL3, PLAGL1, GOLM2, DSCAM, BICRAL, THRB, COMMD1, GCNT2, NSRP1, UBE2D3, KDM3B, IL18, ARHGAP24, BIN2, DHX15, SIPA1L2, SPOP, ROBO2, OGT, ATF2, NALCN, TMEM131, APMAP, INPP5D, ZMAT3, UBR1, PPM1L, SRRM1, NRF1, VPS41, TNKS2, RPTOR, CTSZ, TACC1, RPRD2, TRRAP, HERC2, DDX6, CHL1, POU2F2, MECP2, ADGRL2, CHD7, SYN2, SLC20A2, SNCA, PPARD, ITPRIPL2, GABRB3, PPP6R3, PLEKHA2, PARP8, GRK2, ABI2, BCLAF1, SNX9, MMP24OS, GGA2, CIITA, ARNT, ELF1, UGCG, ARHGAP15, HSP90AB1, KCTD12, GIT2, ADAM28, ASAH1, HACE1, CCND3, TBCA, MAST4, DLGAP2, EIF3A, WNK1, TTC28, SETD3, NPAS3, SPAG9, HP1BP3, KLF3, SH2B3, PHF20, FNBP4, CSDE1, GPATCH8, CUX1, LIMS1, PAK1, WLS, EPSTI1, RBM6, NTRK2, DAGLB, CDK6, CPSF6, ADGRG1, IGF1, SOX5, AGAP1, TRAK1, CNTNAP5, DLG1, ETV6, EPHA6, OSBPL11, WWP2, CSMD3, HNRNPD, ATP9B, NAIP, SNX30, PAG1, NFIC, LAT2, PHTF2, SYT6, CHKA, CLSTN1, NR2C2, ATF6, KRCC1, PDE10A, VAPA, WDR33, TRPC4AP, DOCK8, NECTIN3, LPAR5, TBCD, HECA, TPT1, IRF8, GNB4, TRIP12, SAMHD1, RABGAP1L, SEC63, ZFR, TCF4, PLCB2, SNX24, WBP1L, ARHGAP21, MAP2K1, DSE, DAAM1, PCM1, ZFX, PPHLN1, CYB5R4, C1QB, CBR4, MRTFB, ZNF385D, PBX1, TDRD3, SORT1, MTMR3, ANKRD26, ZC3H7A, RPS2, SIPA1L3, RERE, ZNF800, GLG1, RNF149, EXOC1, COP1, IRS2, MITF, SPECC1, GALNT17, PPP1R21, FEZ2, NAA16, CLASP2, PPP2R2B, NRIP1, ADAP2, DIAPH2, CECR2, MALT1, NFIA, ARAP2, CDC42BPA, BTBD9, SPG11, GARRE1, SFPQ, SPATS2L, ABR, PPP3R1, NSF, NRP1, BBX, MAPK8, JAK3, IL4R, BMPR2, SERINC1, SKAP2, CDC42, H2AC6, SPRED1, RPL36, ERCC6L2, SH3TC1, RICTOR, ERGIC1, AIDA, SNX1, DGKB, FBXL17, PPP4R2, WAC, R3HCC1L, FAM193A, KATNBL1, PEAK1, NPL, SAMTOR, PSPC1, MAST2, TAPT1, MFF, ERICH1, MAP3K1, TAFA2, PDIA3, WASF2, SMYD3, MGAT5, UGGT2, BRWD3, ATXN7, ERC1, UBA6, SMAP1, HTRA1, NCAM2, TAF1, TENT4B, NCOA6, TPCN1, LARP1, MT-ND3, RBBP6, GRIA4, ZNF654, ATP6V0A1, NUFIP2, FOXN3, UBE2D2, CCSER1, GAS6, KIF26B, OTULINL, DNAJC13, PLCL1, NMT1, GSPT1, TTC17, C2CD5, BACH1, ZNF710, GPM6A, MOB1B, CALM2, COMMD10, OSBPL1A, SNTG1, DDX46, CACUL1, LATS1, AOAH, FBXW11, GNA13, KCNMA1, SPPL3, BCL6, PCBP2, RNF216, ARID3A, RHOT1, PBRM1, ZNF518A, PTPRM, EYA3, HMGB1, APPL2, CDKL5, KDM6A, RBM47, ASPH, ARFGEF2, SH3RF1, PTPRN2, TSC22D2, DCC, FUBP1, STK10, SOD2, RNF130, PDE7A, FRMD5, LCP2, NCOA3, PACS2, LARP4B, MYH9, MYO1E, PIKFYVE, HNRNPH3, SEC14L1, ANK3, ERP44, HOMER1, DNAJC5, HIF1A, PPP2R2D, DNAJC1, POLK, NEGR1, ZNF431, PTBP2, ATP11A, ST3GAL6, FGFR1OP2, ARHGEF12, THADA, RAB3GAP1, PIBF1, GGNBP2, PCNX4, NRP2, ZFP36L1, TANC1, MAPK8IP3, SPP1, RALGAPA1, CAMSAP2, REV3L, USP9X, ASXL1, AKAP11, SLC11A1, ACBD6, VPS8, KMT2C, DIP2B, RHOQ, ATXN7L1, PTEN, ZNF91, SMURF2, NHLRC2, ENTPD1, BHLHE41, SESN1, DLG2, SPARCL1, SYNE1, PPP3CB, CPVL, STRBP, SNX29, TAOK3, ANKRD12, PDE4D, ARHGAP17, GRIN2B, RPL8, RPS28, LRRFIP1, ZRANB2, SYT17, STRN, NFATC3, PDE1A, SKIL, GLDN, SLMAP, GOLGB1, RTN4, SOS1, KLHL24, GATAD2A, RASA3, CWF19L2, PRR14L, IQCB1, GPCPD1, PAN3, RDX, ATF7IP, UNC79, MGAT4A, C6orf62, MEF2C, SS18, ATM, HK1, OTUD7A, TNFRSF1A, PRNP, MAN2A1, TJP1, DLGAP1, SERPINB6, RAPGEF1, UBAP1, WASHC4, PHACTR1, DDX10, SYK, ATP6V0E1, SON, EPB41L2, BBS9, TFDP2, HS6ST3, SPPL2A, MAX, NFX1, URI1, ZNF780B, DIP2A, MBNL2, TBC1D16, CAPZA2, HTT, MCCC1, DAB1, ZDHHC17, ARHGAP25, BAZ1B, NLK, FOXP1, ANKS1B, BIN1, CREB1, WIPF2, TRPM2, EPC2, CFDP1, NDUFAF2, GNAS, ENO1, TTC7B, LAP3, MSL2, RTN3, HSD17B4, MED12L, USP3, RAD50, CAB39, VPS50, TRAPPC10, SEMA4D, KCND2, HDAC4, MT-ND5, LMO4, FBXW7, EXOC4, DNAJB14, ATP6V0B, TRIP11, CPQ, DST, TLR2, LRRC4C, DEPTOR, FTO, CSNK1G1, UBR2, HUWE1, MT-CO1, MPRIP, MDM2, RASA1, JARID2, RAB28, CAP1, UBE2B, PHF3, RGS10, MAPK10, ATG7, TBC1D22A, SPATA6, LHFPL2, CHORDC1, ZMYND8, TMEM176B, CUL4A, STAG1, FKBP15, TLK2, PIK3R1, LYPLAL1, POGZ, KLF6, GAS7, FAM135A, KDM2A, ZSWIM6, UBE4B, LCORL, AHI1, ATP8A1, WDR20, MDM4, PACS1, NFKB1, DNAJC10, KCNQ5, NASP, CDC14A, PPP4R3B, MARK3, PLCG2, RELCH, HNRNPA2B1, ARHGAP4, DCTN4, PARP4, FAM228B, ZNF609, NLRP1, TMCC3, TPM3, PPFIA1, RALGAPA2, SCFD2, EXOC6, REV1, CDK12, NUBPL, YY1, GNAQ, EIF2AK2, P2RY13, GPC6, PITPNB, ILRUN, NLGN1, LPCAT2, RYR1, DOCK2, ITCH, TRAPPC8, ZNF33A, CCDC91, KLHL6, SH3KBP1, RALYL, HNRNPH1, MIB1, LRBA, PPIP5K2, RALGPS2, WNT2B, GRK3, CACNA1B, ATL2, ABL1, IPCEF1, SPOCK1, RPS24, PALD1, MOSMO, BCAT1, SCAI, EIF3H, NAA25, PCLO, ASXL2, TSPAN5, KLC1, TENT2, RAD23B, INTS10, UMAD1, MAP3K3, SRSF5, MAN1A2, WDR26, SENP5, INVS, DPP10, ZCCHC2, ARIH1, CNOT4, TNFSF13B, WWOX, NR3C2, SAMD8, TRA2A, VMP1, SGMS1, OFD1, EML6, SDCBP, TBC1D4, PPP1CB, CARD8, FGD2, STAU1, SLC12A6, ATXN1, PCF11, KALRN, TMOD3, TPP2, CTDSPL2, TIMP2, SACM1L, UBE2R2, DEK, APLP2, FMNL1, RUBCNL, NOL10, ANKIB1, SMAP2, IFNGR2, MRPS28, BNC2, ANKH, TRAF3, MERTK, VPS45, XPO4, RPS19, PARP14, SRGAP2C, KHDRBS1, PTPRC, ARHGAP32, HNRNPU, CNOT2, GAK, YTHDC1, ZNF638, WWC2, NR3C1, RPL17, SLC9A9, STX7, ERBIN, BLNK, PLPP1, RAB8B, RBM39, TNPO1, SDCCAG8, NFATC2, SND1, CHSY1, BCL2, RYK, KCNIP4, NUP214, RGS7, ETNK1, TUBGCP3, ARID4A, ARHGEF11, MLLT10, DNMT3A, TENM4, NUAK1, MTHFD1L, KCNH7, PCDH7, INO80, ZFHX3, MLXIP, PREX1, ZMYND11, BRD10, SMCHD1, NEK1, CHD2, UBE2W, ITGAM, CYFIP1, EIF2B3, TBC1D2B, MAN1A1, SEL1L, USP6NL, SNRNP70, PELI1, FER, CPLANE1, SLC43A2, CHD6, SENP6, CNTN5, MAP7, TNIK, PTPRK, CEP85L, SENP7, GSN, NBAS, SF3B1, CWC27, WDR70, FAR2, IFI16, HSPA4, U2SURP, FNDC3B, MYOF, RBM5, AKAP13, CHD9, SFSWAP, CDK17, WWP1, TMEM132D, SGCZ, SNX3, LSM14A, EIF1, RPAP2, OSBPL9, MYO18A, A2M, EFCAB13, EP300, PLXDC2, SPI1, HPGDS, RAB12, LCOR, RCOR1, FRMPD4, EHBP1, SWAP70, PABPC4, MAP2K4, KIAA1328, LPP, SMURF1, PHF21A, XPO6, SP3, GRIA3, CLIP1, PCMTD1, IKBKB, SPRED2, CAMTA1, EGLN1, AKNA, BLTP1, CELF1, AGBL4, ATRX, ATXN2, POLR2J3, RPS15, BRAF, DTNB, TCF12, ANAPC5, RUFY3, PRRC2B, ADIPOR2, ADCY7, PELI2, SGK3, RGL1, SMARCC1, ZNF106, HNRNPDL, NRDC, CMIP, PDS5A, CREBRF, TTLL7, ZBTB1, SLC4A7, KLF12, RPL28, ST3GAL1, MSI2, STXBP5, SESN3, MBTD1, PKN2, NOL4L, RPS6KA5, RPLP1, SLC35F5, CCNL1, AVL9, LRRC8C, USP10, DNM1, PARN, MCPH1, RAB2A, SLC4A10, SLC25A37, RGS12, MAP4K5, SAMSN1, YTHDC2, XRN2, MT-ND4, OXSR1, EIF3E, TSC22D1, IRF2, ATP8B4, ROCK2, CERT1, SLC25A26, TGFBR2, LRPPRC, FOXN2, TLK1, ATP2B1, SRGAP1, PPP4R3A, RFFL, CTNNBL1, SYT1, AGPS, RNF19A, PHIP, SPECC1L, ATP6V1B2, NLGN4Y, NBEA, SREBF2, FAM168A, ADARB2, GBE1, ARHGAP12, GPATCH2, DNM1L, MON2, CMSS1, PTPRT, SORBS1, SPOPL, ELMO1, NKAIN2, FAR1, ZC3H6, TRA2B, DCAF6, ACSL4, CDC42BPB, PPP1R12B, MAN1C1, ADAR, SLC38A9, ADCY2, CHRM3, RSRC2, HECW1, CTNND2, ASH1L, SRBD1, PBX3, SLX4IP, OGA, NRCAM, FTH1, YWHAE, UBE2E3, EIF4A2, CCDC144A, RB1, TAB2, GTF2I, TBC1D14, MAPRE2, FCHSD2, STAMBPL1, RAB10, ZNF721, RPS9, YWHAZ, SAT1, LIMCH1, ZFC3H1, ARHGEF6, FOXK2, ZNF846, SMAD2, IL6ST, FGF14, TIAM1, PRKRIP1, ATP10D, GAB2, HIPK3, BDP1, NKTR, CPEB3, TBC1D5, KCNC2, WAPL, PRKDC, DHX9, FLOT1, KANSL1, FMNL3, MAPK1, VPS35L, MDGA2, MKLN1, MED27, JAZF1, ATP2B2, ATP8A2, LMBRD1, NHSL1, YEATS2, ABCA1, CDC73, PSAP, STAT6, EHMT1, TMEM131L, SP140, DOCK7, MSH3, TCF25, GPATCH2L, GCC2, RABEP1, TMEM65, FRYL, KIDINS220, PIK3C2A, SLC1A2, RALY, SLC2A13, CAMKMT, L3MBTL4, RIMS1, ACTR2, NCAM1, PLEKHO1, FAM133B, TMEM156, SCAF11, PTPN12, FCGBP, MTUS1, NCK2, CSF3R, OPA1, CCDC50, ZFYVE16, ERBB4, CUL5, ARPC1B, PHYKPL, PSMD1, VPS53, NSMCE2, CACNA2D1, PRIM2, CSF2RA, CDKAL1, CNTNAP2, ZMYM2, ZNF652, METTL15, ASTN2, N4BP1, KDM2B, MYO9A, TRIM9, SRGAP2, LARP4, MT-ND1, FOXJ3, ZMYM4, JAK2, LUZP1, RTN1, DENND5B, ARHGAP5, STK24, SRGAP3, ZNRF2, EIF5B, MAGI2, STX8, TLE4, FRMD4B, PPP6R2, USP48, MORF4L1, MARK2, MYO9B, FNDC3A, BNIP3L, USP15, CYRIA, PIP5K1B, NUDCD3, ABCC5, SHPRH, RSRC1, WSB1, CD84, NEMF, FBXO42, ARHGAP31, EML1, HIVEP2, INO80D, USP8, ABI1, ARPC3, TRAPPC9, MAP2, CSPP1, TANK, SEPTIN2, RBMS3, EIF4A1, RORA, AKAP6, TRPS1, CYBA, GPM6B, LRMDA, GSK3B, LRP1B, SMG1, GOLGA4, PLEKHA5, RNF144B, STAT3, SMARCA2, KANSL1L, ZZEF1, DAP3, LILRB1, ARMC8, ASAP1, DMXL2, JMJD1C, TRPM7, ALG13, SERGEF, RANBP2, STRN3, AGO3, SLC39A10, TMSB4X, MTAP, CADPS2, GAPDH, PTPN1, RPS6KA3, CTSC, STK3, PICALM, NAP1L4, KIF5B, DNM3, PPFIA2, VEZT, HSPA9, SARAF, PTPN2, ZBTB35, LAIR1, RPL41, SP100, PSME4, FHIT, SV2B, DUSP16, SORL1, TNRC6A, DDX17, MORC3, DENND1A, PIP4K2A, BCAR3, KIAA1549L, MTCH1, SBNO1, SLC1A3, ARIH2, MIER1, MYO1F, RPS11, ATP11B, PRMT2, FCHO2, RAPGEF6, RCBTB2, SOCS6, GRB2, LDLRAD4, CACNB2, LMO7, CTTNBP2, MGA, PLA2G4A, CSGALNACT1, SMAD3, TNRC18, PRKN, MAPKAP1, DENND3, PRPF38B, PDE9A, KPNA1, DDX3X, KLHL2, FAM13A, RPL21, UNC5C, MAP3K5, RASGEF1C, DNM2, P4HA1, GRIK1, TTC3, GALNT2, ABHD3, PPARG, MAF, SF1, NTM, ME2, TBC1D15, TMEM87A, RNF38, BCKDHB, AMBRA1, SMAD4, SIPA1L1, ELF2, ADK, HSPBAP1, EDIL3, PILRA, PRKAR2A, CPEB4, CADM2, PPIG, ITSN1, CHST15, CD86, IGF1R, MTCL2, KCNIP1, COPA, AAK1, STT3B, SUSD6, ESF1, SPTLC3, CCNT2, SOS2, CADM1, WDFY4, ABCC4, TAF15, CEP290, TIAL1, YWHAB, GLCE, ANKRD11, SEC24B, HEATR5B, UBE2H, SDK1, LNPEP, MTR, IFNAR2, PDS5B, OCIAD1, ZBTB20, HCN1, WDPCP, ZDHHC14, ZC3H13, UIMC1, IPO7, KPNA4, MVB12B, ANKHD1, ZBTB16, GPHN, VKORC1L1, SNAP25, ARRB2, HECTD1, RNF111, CDC27, CTNNA2, ENOX1, PPP2R5E, GABRB2, RPL37, ATF7IP2, MACF1, APBA2, UBASH3B, IL1RAP, ARGLU1, ITPR1, CELF2, SKIC3, HERC4, TASOR2, RPL35, TMEM108, ITPR2, EPS15, DPYSL2, TANGO6, MT-ATP6, R3HDM2, LSAMP, ARID1A, PSD3, THOC2, ARMH3, DOCK10, USP33, PHF20L1, HCLS1, CBFA2T2, LONP2, AFF4, NR6A1, PITPNC1, RPLP2, NIN, EEFSEC, MYO6, MTF2, MNAT1, DHRSX, PMEPA1, APBA1, PDE8A, ULK2, RGS6, RFX3, ACSL1, NUP98, LRRTM4, GLB1, FYB1, MAP4, CYBB, RNF169, FOXO3, RASSF8, FLI1, ARB2A, EDEM3, HOOK3, PRKACB, SETD2, CAMK1D, KPNB1, IFNAR1, PTPRJ, RNGTT, NUMB, EFR3A, KIRREL3, FGD4, ANOS1, ZKSCAN1, STIM1, ABL2, KIF13A, VPS54, PIP5K1A, APBB1IP, PRP4K, ARHGAP6, APPL1, DGKI, SLC15A2, RAD51B, AUH, MLLT6, IFNGR1, FUS, CCNH, GRM5, TAFA1, RBM26, APOE, RPL3, ALPK1, COG5, USP53, HELZ, PDE3B, CSNK1A1, CREBBP, DPYD, HLA-E, INTS6, ST6GALNAC3, CYTH3, BPTF, IBTK, MKNK1, ZDHHC20, SCAF8, CHSY3, LMBR1, REPS1, RASAL2, MS4A7, XYLT1, PI4KA, LRRK1, SLC44A1, GPRIN3, MBNL1, TET3, PABPC1, SPIDR, RBMX, KCNQ1, PIK3R5, ACTR3, PLD1, KAZN, HECTD4, PARP9, SAFB2, ZCCHC7, STX6, RIF1, AKAP9, MPZL1, SGIP1, HNRNPC, KDM5A, PRKAG2, DPP6, KIF13B, SECISBP2, MED13L, SORBS2, PRKG1, FRMD4A, GATAD2B, KAT6A, ERC2, PCDH9, KIAA0232, IL1RAPL1, TMEM163, TNR, TMEM181, ANKRD17, PRKCH, CCNY, DHX36, TRIM33, CRLF3, TRIO, DYNC1H1, NAALADL2, ZEB2, CNKSR2, ZNF407, WDFY2, VASH1, FBXL5, RCOR3, MAST3, PKD2, PDCD6IP, GRID2, DDX60L, C3, NSD3, ARHGAP20, PADI2, MYCBP2, ARID4B, TAF3, CDH12, SNX14, LYST, FOXK1, ARFIP1, ZNF644, CEPT1, UBC, CHM, LRRC8D, TMIGD3, UNC5D, MS4A6A, G3BP1, NT5C2, ZNF451, CSF1R, TBC1D9, EWSR1, NPTN, DISP1, ZC3HAV1, SARNP, PRPF40A, SETX, EEIG2, BOD1L1, TTC7A, HMBOX1, SGK1, AFF3, SPIN1, FBXL20, EIF5, LRCH3, ZNF207, FARP1, SCARB2, ITFG1, YTHDF3, MYSM1, CLU, GAREM1, ZXDC, TRIM22, B3GNT5, RPS27, STAG2, GON4L, PKM, FAM53B, SNAP23, EML4, CMKLR1, RABGAP1, SIK2, KCTD16, RPL9, AP1G1, NRG1, TBCK, DOP1A, CDK5RAP2, SRPK2, ATP13A3, VPS13B, RAPGEF4, SCLT1, NUP153, STX12, AP3B1, TENM2, MT-CO3, RLF, RAPGEF2, CDH13, GABRG3, B2M, CLIP2, MYO5A, HNRNPA3, ATXN10, PRDM11, KBTBD12, MICU1, KCMF1, TM9SF2, QKI, CD2AP, CAPZA1, DOCK4, SH3GLB1, PTK2, ARAP1, ADPGK, CDYL, HECTD2, TNRC6B, HCK, SLC39A11, HSPA1A, PTBP3, TBC1D8, CBFB, MAD1L1, TGFBR1, TOP2B, GNB1, RAB7A, DMTF1, RNF145, WDR37, FMNL2, GAB3, ROR2, HSP90B1, GARNL3, AP2A2, GLS, NRG3, KIAA1217, CCNI, ARSB, WDR7, LARS1, FMN1, MARCKS, SPG7, MT-ND2, IL13RA1, LGMN, HS2ST1, EVI5, NRGN, APP, GRIP1, ACIN1, ASCC3, PAK2, CENPC, RPL5, FAM222B, SREK1, ATRNL1, ALCAM, PHF14, CACNA2D3, RAPH1, ZNG1A, EMB, DENND4A, PDK3, TLR1, IQCJ-SCHIP1, RPL11, IWS1, HDAC8, RIN2, IREB2, TRAPPC12, RNASEH2B, P2RX7, EEA1, MICAL3, SMG6, RASSF3, DDX39B, SEC31A, ZDHHC21, ITGB1, PUM2, ELP4, NCKAP1L, NCKAP5, DCP2, SLC2A5, SERPINB9, UHRF2, GPBP1, HSPD1, UBE2F, DCLK1, TNKS, TBC1D1, PSEN1, UBA2, AMD1, PKP4, MACROD2, PITPNA, SAMD4A, CDH18, CBL, ZFAND6, CLTC, SYNCRIP, ETS2, EP400, CASK, PRKCB, ARPP21, TAX1BP1, TMSB10, CADPS, RIMS2, TCERG1, FBXO11, KPNA3, ABHD12, NAV2, BIRC6, GALNT10, DPP8, BCL2L1, CMTM7, SOAT1, VRK2, BICD1, DISC1, ITGAV, MIA2, NCOR1, SLC25A12, VOPP1, ITGB5, VGLL4, UBXN4, PHLPP1, CDC42SE2, CEP350, DOCK11, FBXO34, YLPM1, BAZ2B, IRAG2, RPS27A, HPS3, CYTH4, SH3BGRL, TCF7L2, ARID5B, FIP1L1, MAML3, KCNH1, BABAM2, PTPN18, UBE3A, AFG2A, PEX5L, YWHAG, APC, PAFAH1B1, PPP2R2A, HNRNPK, AP1B1, TMEM132B, RHBDD1, UBQLN1, USP4, ZMAT1, ARL8B, GLUL, SNX2, NCOA1, SCAPER, FKBP5, TYW1, SSH2, FTL, QTMAN, EEPD1, CNOT1, EEF1A1, USP34, CALM1, SCARB1, ADAM9, IRAK3, HYCC2, VWA8, MEF2A, BLTP3A, CLINT1, PPM1B, RNF213, RAF1, CNTLN, HSP90AA1, HIPK2, OAZ1, CCDC88A, POU2F1, PRRC2C, DMXL1, RPL13A, VPS13C, DENND11, PACSIN2, AKAP10, CTSS, FOXP2, CUL1, NAP1L1, IST1, ATAD2B, CLSTN2, BAZ1A, RAB3GAP2, STAU2, PIAS1, ZFP36L2, YWHAH, NAV3, MRC2, AGTPBP1, TAOK1, PGM5, GIGYF2, NTRK3, RNMT, ASIC2, TGFB1, MIS18BP1, MACROH2A1, TMBIM4, XPR1, PJA2, MGAT1, TLR5, NEDD4L, HNMT, PARVG, PABPN1, COTL1, TBXAS1, FMN2, NEK7, PUM1, LRCH1, SSBP2, USP22, OLR1, RESF1, ITSN2, PIAS2, DARS1, ANKRD10, TMEM14B, ACER3, TPR, ADNP, CLEC16A, SUGP2, BLTP3B, PIK3AP1, PDE4B, COA1, SRSF11, RAP1GAP2, TPK1, GRM7, RIN3, GPD2, RPL32, AHCYL2, GRIA1, HM13, PDXDC1, PTPN9, LINC02798, BCAS3, PFKFB3, PPA2, RSBN1L, FAM120B, KLHL8, AIG1, PAXBP1, SETBP1, GRIA2, PCNX1, TUT4, KDM4C, FOXO1, CDK13, CAPRIN1, RUNX2, TRANK1, LRRC7, VAV1, RAC1, CHCHD3, CTNNA1, PNISR, N4BP2L2, CCDC93, MICU3, NSL1, CYTH1, ZFAND3, TNS3, CD53, B4GALT1, NCOR2, HAVCR2, MYO15B, CARD11, FAM149A, SGCD, PDZD2, TXNIP, CD81, MIOS, TMBIM6, SP110, LDB2, ZNF655, PTPRD, CSNK2A1, CACNB4, POM121, RASSF4, WTAP, ACAP2, NRXN3, UBE3C, UBAC2, SORCS1, NSD1
